Source: Rummagene, which extracts columns of genes from supplementary tables. Genes are given as human symbols even where the study used another organism, and not in the table's order.

Genes (5): ENO2, IL6, LCN2, TNFRSF1A, TREM1
Column: DataSheet1.pdf-10-Unnamed_0

Paper: PMC13719337
